Paper: PMC8317415
Source: Rummagene, which extracts columns of genes from supplementary tables. Genes are given as human symbols even where the study used another organism, and not in the table's order.

Column: 12935_2021_Article_2101.nxml--TLR
Caption: and NFKB1 were the key TFs for CXCL1/2/5/8/10/12 (p = 1.09e−07 and p = 1.1**4**)  The kinase target networks of CXC chemokines in CC (LinkedOmics)CXCL1CXCL2CXCL3CXCL5CXCL6CXCL9CXCL10CXCL11CXCL12CXCL13CXCL14CXCL16CXCL17
Genes (9): CXCL1, CXCL10, CXCL11, CXCL13, CXCL3, CXCL5, CXCL6, CXCL8, CXCL9

Column: 12935_2021_Article_2101.nxml--CXC_chemokines
Genes (13): CXCL1, CXCL10, CXCL11, CXCL12, CXCL13, CXCL14, CXCL16, CXCL17, CXCL2, CXCL3, CXCL5, CXCL6, CXCL9
